Source: Rummagene, which extracts columns of genes from supplementary tables. Genes are given as human symbols even where the study used another organism, and not in the table's order.

Genes (9): IGF2BP3 MSI2 PUM2 HNRNPD PTBP1 MSI1 IGF2BP1 TARBP2 IGF2BP2
Column: ACP2023-9849719.pdf-2-RBM10

Genes (5): LARP1 DDX5 EWSR1 CPEB4 CPEB1
Column: ACP2023-9849719.pdf-4-FUS

Paper: PMC10328736
